Paper: PMC3098609
Gene lists read by software from the paper's tables and supplementary files (Rummagene). Names were converted to human gene symbols, whatever the organism studied; row order is not kept.

Column: v1.xml-Table_1-Gene_symbol
Genes (27): SPAG9, BTG2, CDKN1A, GADD45A, TP53INP1, IER5, LIF, SESN1, GDF15, PSMF1, ZNF135, GRK2, PLK2, BBC3, ANKRA2, MTFMT, ZNF79, PPM1D, PINX1, FAS, ZNF761, CARD8, TENT4B, HTATIP2, PLK3, ZSCAN20, DHFR

Column: v1.xml-Table_2-Gene_symbol
Genes (23): CCDC144A, VWA8, SLC9D1, COX20, BGLAP, SKP1, PPP6R3, ZNF302, PIGQ, IL27RA, ZFYVE16, WDR90, ZNF33A, ZNF697, DDX46, CCDC88A, MDP1, MT1M, LRR1, SP5, GARIN1B, H4C9, HNRNPU
